Paper: PMC9052817
Gene lists read by software from the paper's tables and supplementary files (Rummagene). Names were converted to human gene symbols, whatever the organism studied; row order is not kept.

Column: sj-xlsx-1-bbi-10.1177_11779322221092944.xlsx-Table_S1-Transcription_Factor_Name
Caption: sj-xlsx-1-bbi-10.1177_11779322221092944 – Supplemental material for From Beginning to End: Expanding the SERINC3 Interactome Through an in silico Analysis  Click here for additional data file
Genes (395): BHLHE40, ZNF384, HOXA2, TFAP4, TBX3, ERG, HOXC10, OLIG2, PITX2, ARNT2, MEIS3, SOX12, MITF, LHX6, GMEB2, TLX2, SIX1, DMRTA2, PRDM1, MSGN1, HNF4G, INSM1, ZBTB7A, ZNF317, TFE3, GSX2, ESRRA, DPRX, VDR, TBX20, DMRTC2, RUNX1, ETS1, MEIS1, MYF5, SP2, FOXD2, SOX10, DMRT3, GSC, FOXC2, EN2, ELF1, NFATC2, FOXF2, MSX1, FOXD1, EOMES, ETV3, HESX1, JUNB, HOXA7, MSX2, E2F6, BHLHE22, NR4A1, PLAGL2, HOXB4, PRDM4, KLF15, ISL2, FOXK1, FERD3L, TFAP2E, TEAD1, THAP1, CUX1, NKX2-5, FOXG1, MAX, ETV5, HEY1, POU6F2, MAFG, RUNX3, LIN54, GATA6, NKX2-3, FOXA2, SREBF1, VEZF1, SP9, FEV, ELF5, VAX1, EBF3, BARHL1, NR1H4, NFYB, FOXI1, MNX1, RORC, OTX1, STAT1, GATA5, BATF3, HEY2, SRY, FOXB1, MYB, HES2, TEAD2, BATF, NFATC4, TWIST1, KLF10, ERF, NHLH1, HOXA6, HOXC8, RAX2, NRL, NKX6-3, HMBOX1, OTX2, PLAG1, GRHL2, ISX, HOXD4, SPI1, HOXA1, VAX2, HSF4, RELB, RBPJ, TBX4, MAFF, DUXA, SOX13, HOXB13, HOXB2, TCF4, KLF16, NFYC, MEOX1, HOXD13, PAX4, FOXH1, KLF3, ZNF652, CEBPD, RORA, ETS2, TFAP2C, NR1I3, ZNF341, TBX21, MYC, ZNF75D, PITX1, GBX1, PDX1, LMX1A, NEUROG1, GRHL1, HOXD9, LHX5, FOXO4, IRF1, HOXB6, ASCL1, EN1, RELA, FOXK2, TBX15, FOXC1, FIGLA, TBX2, MLXIPL, TEAD4, NR5A1, ESX1, HOXB3, FOXO6, TBP, SMAD5, NKX2-2, NFATC3, ATOH7, GATA1, CTCFL, FOXO3, LMX1B, RFX7, HOXC4, SOX15, MEIS2, EGR1, TBX5, VENTX, ZEB1, SP1, PBX2, POU5F1B, SNAI2, MEOX2, IRF2, SPIC, RORB, IKZF1, POU3F1, NR4A2, HLTF, FOXP3, OSR2, HIF1A, SOX2, RAX, ZBTB7C, ALX3, POU2F3, MYOD1, DUX4, STAT3, ZSCAN4, JUN, ESRRB, TCF7, OLIG1, NR2F2, DLX5, ETV6, GBX2, CREB3L4, NFATC1, TEAD3, FOSL1, NEUROD1, FOS, ELF2, ZKSCAN5, SOX9, KLF14, TCF7L2, POU3F3, RUNX2, HOXB7, BARHL2, FOXA3, MXI1, HOXD8, MEF2A, LHX9, KLF11, POU3F2, USF1, HAND2, BARX1, NRF1, OVOL2, MGA, SMAD3, ELK1, ELK4, FOXP2, LHX1, GATA4, OLIG3, PRRX1, BHLHE41, NFIA, TEF, EVX2, NFIX, NFYA, LBX2, VSX2, HOXA5, SP3, KLF6, ZFP57, POU2F1, TFAP2A, GATA3, BSX, TBX18, TBR1, POU6F1, POU3F4, GFI1, ZKSCAN1, SOX14, PBX1, DLX6, POU2F2, HOXB5, REL, BARX2, SNAI1, ZNF740, HOXA9, YY1, TCF3, JDP2, KLF4, GABPA, HNF4A, JUND, ZIC4, HOXA13, SHOX, ZBTB12, ARGFX, HOXA10, ZBTB7B, NR2F1, PRRX2, TFDP1, FOXL1, NEUROD2, CEBPA, SOX8, KLF17, GSX1, ATF4, HOXD3, SOHLH2, HOXB8, ETV1, CDX2, ZNF263, SREBF2, CDX1, FOXP1, MNT, ZBTB26, HINFP, MYOG, ZNF148, PHOX2A, NKX6-2, HOXA4, USF2, ZNF449, OVOL1, ELK3, FOXE1, EVX1, ZBTB18, NFAT5, KLF2, MSANTD3, NR2C1, ETV4, ONECUT1, TFAP2B, GSC2, ELF3, VSX1, EMX1, RHOXF1, MYCN, ETV2, TFEB, CLOCK, TBX1, GATA2, OSR1, RFX3, FOXA1, POU5F1, ATF7, TBX6, HES1, SOX4, UNCX, HIC2, FLI1, NOTO, YY2, CDX4, NKX2-8, KLF5, SP8, RFX1, SNAI3, ELF4, EHF, FOSL2, MAZ, NKX6-1, SOX18, MZF1, DRGX, LBX1, MLX, POU4F1, TFEC, BHLHE23, ZBTB14, ZNF354C, MIXL1, EMX2, SP4, PITX3
